Paper: PMC5511135
Gene lists read by software from the paper's tables and supplementary files (Rummagene). Names were converted to human gene symbols, whatever the organism studied; row order is not kept.

Column: 41598_2017_Article_5432.nxml--Host_gene
Caption: identification of a total of 226 differentially expressed circRNAs in HCC tissues, of which **1**  Top six circRNAs that show differential expression in HCC compared with paired pericancerous tissues in patientsNUP153SNX27UBA2SGPP2ATP2A2TADA2A
Genes (6): UBA2, ATP2A2, NUP153, SGPP2, TADA2A, SNX27
